Paper: PMC5620172
Gene lists read by software from the paper's tables and supplementary files (Rummagene). Names were converted to human gene symbols, whatever the organism studied; row order is not kept.

Column: oncotarget-08-67269.nxml--Symbol
Caption: performed unbiased label-free proteomics analysis [8]. These results are summarized and presented in Tables 1–**5**  A Subset of Cellular Ribosomal Proteins are Decreased in Doxy-Resistant MCF7 CellsSmall subunitRPS15RPS21RPS4XRPS23Large subunitRPL34RPL3RPLP2RPL10ARPL27ARPL8RPL22L1OtherRSL1D1
Genes (12): RPLP2 RPS21 RPL8 RSL1D1 RPL3 RPL22L1 RPL34 RPL10A RPS15 RPS4X RPS23 RPL27A
